Gene lists read by software from the paper's tables and supplementary files (Rummagene). Names were converted to human gene symbols, whatever the organism studied; row order is not kept.

Genes (6): FAS, GAL, GAPDH, HSPA1A, MCAT, SOD1
Column: pathogens-09-00323.nxml--Gene
Caption: primers for SOD, Ec-SOD, MT, GST, HSP70, HSP90, IAP, FAS and GAL target genes (**Table 1**)  List of primers used in this studyMTSODGSTHSP70HSP90IAPFASGALEcSODGAPDH

Paper: PMC7281406
